Paper: PMC12222867
Source: Rummagene, which extracts columns of genes from supplementary tables. Genes are given as human symbols even where the study used another organism, and not in the table's order.

Column: 41598_2025_7721_MOESM1_ESM.docx-1-Code
Genes (10): PLAC8, SUPT20H, C6, C2, C4A, C7, C3, C9, C12orf57, C5

Column: 41598_2025_7721_MOESM1_ESM.docx-1-Code_2
Genes (8): CNOT11, POLR3G, CDK5RAP1, POLR3F, POLR3E, MIEN1, CD82, CKLF
